Paper: PMC6774873
Gene lists read by software from the paper's tables and supplementary files (Rummagene). Names were converted to human gene symbols, whatever the organism studied; row order is not kept.

Column: v1.xml-Table_1-Alteration_Rates_in_the_MSS_cohort
Genes (8): AMER1, APC, BRAF, CTNNB1, KRAS, NRAS, PIK3CA, TP53
